Paper: PMC11732962
Gene lists read by software from the paper's tables and supplementary files (Rummagene). Names were converted to human gene symbols, whatever the organism studied; row order is not kept.

Column: 414_2024_3329_MOESM1_ESM.xlsx-Table_S1-Table_S1_Candidate_genes_associated_with_cardiac_diseases
Genes (240): LAMA4 LMNA CALM3 HMGCS2 DSC2 TSFM TMEM70 SLC4A3 BAG3 ETFB KLF10 LRRC10 CAVIN4 CACNA2D1 RBM20 DMD MYO6 MOG TBX5 EMD PSEN1 DNM1L TRPM7 JUP ACADS PLN DCHS1 TBX20 EFEMP2 TGFBR1 FHOD3 RAF1 ANKRD1 FXN CAV1 ABCC9 KCND2 ETFA RET ATP5F1E BDNF NPPA HMGCL LDB3 SEMA3A MYLK2 KCNQ1 ABCC8 CASQ2 MED12 COL6A2 ENG TNNI3K COL5A2 ACVRL1 CLCA2 SYNE2 KCNE5 HADH DSG2 TXNRD2 ACTN2 MED23 MYOM1 NOTCH1 MYH11 TNNI3 TBX3 ADAMTS10 NOS1AP CPT2 NEXN GJA5 SKI CAV3 ILK BRAF KCNJ2 PHOX2B PRKG1 GATA4 GK DNAJC19 FHL2 PDLIM3 LAMP2 GATA5 SMAD9 LRP5 GJA1 DSP COA5 GLRA1 NRAS HEY2 KCNE3 SLC6A4 GJD4 TTR KCND3 TMPO SCN2B HADHA AKAP9 NEBL CPT1A SOS1 CSRP3 DLG1 MAP2K1 PRDM16 SLC37A4 CTNNA3 COL6A1 ACADM ECE1 ELN SDHA SLMAP PKP2 KCNJ8 DTNA SCN4B CRYAB HRAS SYNE1 FBN1 HCN2 FLNA CALM2 BMPR1B CAMK2G KCNA5 CDH2 ALMS1 ALG10 KCNE1 CACNB2 JPH2 PLEKHM2 FLNC MYL2 ETFDH RANGRF FHL1 KRAS TCAP CHRM2 HTR2C ACTA2 ANK2 TPM1 DMPK TRIM63 EYA4 LZTR1 TTN FKRP MYH7 PSEN2 PPP1R13L FBN2 ACADVL ASCL1 PRKAG2 NKX2-5 KCNE2 ACAD9 RAB3GAP1 TRDN SCN10A GUSB EDN3 GDNF SCN5A TGFB3 GLA TGFB2 SCO2 SHOC2 GAA GPD1L HADHB MYH6 ZNF365 FGF12 TNNC1 XK PPA2 MYBPC3 CALR3 DES TMEM43 VCL DOLK G6PC1 BMPR2 SLC25A10 MAP2K2 COL5A1 TNNT2 MRPL3 SLC22A5 ACTC1 SMAD3 GLB1 KCNH2 CALM1 TGFBR2 SLC25A3 MYPN PTPN11 GATAD1 DPP6 MAOA CTF1 SNTA1 SGCD AGL GATA6 MYOZ2 PDSS2 TP63 TBX1 CBL TSPYL1 SCN3B HCN4 HFE KCNJ5 TRPM4 COL3A1 RYR2 MYLK SCN1B CACNA1C FKTN KCNK17 CCN2 MYL3
